Paper: PMC7879680
Source: Rummagene, which extracts columns of genes from supplementary tables. Genes are given as human symbols even where the study used another organism, and not in the table's order.

Column: 12885_2021_7792_MOESM3_ESM.docx-0-Gene
Caption: time, we failed to enroll more patients to improve the statistical power. Supplemental Table **3**  Additional file 3: Supplemental Table 3. Comparison of mutational frequency for the top 10 mutated genes between the Chinese and Western cohorts
Genes (14): SMAD4 KRAS BAP1 ARID1A IDH1 PIK3CA KMT2C KMT2D RASA1 PBRM1 MUC16 TP53 ATM SPTA1

Column: 12885_2021_7792_MOESM2_ESM.docx-0-Fusion_1
Caption: We also identified gene fusions in ORI with the same method as MSK cohorts. FGFR**2**  Additional file 2: Supplemental Table 2. Fusion events
Genes (24): CTNNA1 TFEC STK11 KIF13B RGS9 SNRNP40 MCL1 FGFR2 PIP5K1A PIK3C2G VEGFA RMC1 BRCA1 RASAL2 TACR1 FOS PBRM1 AHCYL1 RIN2 ZNF350 RAD21 KMT2D TACC2 MAP3K1

Column: 12885_2021_7792_MOESM2_ESM.docx-0-Fusion_2
Caption: We also identified gene fusions in ORI with the same method as MSK cohorts. FGFR**2**  Additional file 2: Supplemental Table 2. Fusion events
Genes (30): ERRFI1 FAM13C FAM135B BICC1 WAC SS18 SMAD3 LZTR1 ABL2 NOTCH2 PTPRK GATA6 PHC1 FGFR2 KDM6A KIAA1217 BRAF PRKAR1A INA ZUP1 SIL1 CDKN2A ZC2HC1C NRAP ESR1 ZNF703 RERGL PPP2R1A CFAP57 CEP128
